Paper: PMC2649809 (part 1 of 2)
Gene lists read by software from the paper's tables and supplementary files (Rummagene). Names were converted to human gene symbols, whatever the organism studied; row order is not kept.

Column: M800231-MCP200_Table_S6.xls-Sheet1-Unnamed_2
Caption: [Supplemental Data]
Genes (1768): AAK1, ABCA12, ABCA3, ABCB4, ABCG2, ABCG5, ABHD2, ABR, ACAA1, ACACB, ACADSB, ACAT1, ACE, ACOT7, ACOX2, ACP3, ACR, ACRV1, ACSBG2, ACSL1, ACSL6, ACTL6B, ACTL7A, ACTL7B, ACTL8, ACTN3, ADAM11, ADAM12, ADAM18, ADAM2, ADAM28, ADAM29, ADAM30, ADAM7, ADAMTS8, ADCY1, ADCY10, ADCY2, ADCY9, ADD3, ADGB, ADGRA3, ADGRB2, ADGRE2, ADGRL3, ADGRL4, ADH1A, ADH1B, ADH6, ADRB3, ADSL, AFM, AFP, AGAP1, AGBL2, AGER, AGFG2, AGL, AGXT, AHCTF1, AHSG, AHSP, AK5, AKAP1, AKAP3, AKAP4, AKR1B1, AKR1C4, AKR1D1, ALAS2, ALB, ALDH2, ALDH3A1, ALDH4A1, ALLC, ALOX12B, ALPI, ALPP, AMACR, AMBP, AMHR2, AMPD1, ANGPTL3, ANK2, ANKLE2, ANKMY1, ANKRD2, ANKRD36B, ANKRD40CL, ANKRD6, ANKRD7, ANO3, ANXA10, ANXA13, AOAH, AP1G2, APC, APCS, APH1B, APLNR, APOA2, APOA4, APOBEC1, APOBEC2, APOC1, APOC2, APOC3, APOC4, APOF, APOH, APOM, APP, AQP5, AQP7, ARF3, ARG1, ARHGAP26, ARHGAP28, ARHGAP35, ARHGDIG, ARHGEF4, ARHGEF9, ARID1A, ARPP21, ASB8, ASB9, ASGR1, ASGR2, ASIC2, ASL, ASPA, ASPH, ASPHD1, ASPM, ASS1, ATF5, ATF7IP2, ATP12A, ATP13A2, ATP1A3, ATP2A1, ATP2B1, ATP2B2, ATP2B3, ATP4A, ATP4B, ATP6V0A1, ATP6V1B1, ATP6V1G2, ATP9A, ATRNL1, AURKC, AZU1, B4GALT6, BAAT, BABAM2, BAIAP2, BAIAP3, BBLN, BBOX1, BBS9, BCHE, BCL2L1, BEST2, BHMT, BICD2, BICRAL, BIN1, BLMH, BLVRB, BMERB1, BMP5, BMP8A, BNIP3, BPI, BPIFA1, BRAP, BRD8, BRDT, BRINP2, BRINP3, BRSK2, BSN, BSPRY, BST1, BTBD8, BTG4, BTNL3, BUB1, C2, C2CD2, C2orf42, C3orf18, C4BPA, C4BPB, C5, C6, C8A, C8B, C8G, C9, CA10, CA11, CA12, CA4, CA5A, CA6, CA9, CABP1, CABYR, CACNA1A, CACNA1H, CACNA1S, CACNA2D3, CACNB1, CACNB4, CACNG1, CACNG2, CACNG3, CACNG4, CADM3, CADPS2, CALB2, CALML5, CAMK1G, CAMK2A, CAMK2B, CAMK2N1, CAMKK2, CAMKV, CAMP, CAMSAP1, CAMSAP2, CAMTA1, CAND2, CAPN11, CAPN3, CAPN6, CAPN9, CARF, CASQ1, CASQ2, CATSPERB, CATSPERG, CAV3, CBLN1, CCDC106, CCDC7, CCDC70, CCDC88A, CCHCR1, CCIN, CCKAR, CCKBR, CCL16, CCL2, CCL25, CCL27, CCN4, CCNA1, CCNE1, CCNF, CCR1, CCR9, CCSER2, CCT2, CCT6B, CD14, CD1A, CD1B, CD1C, CD1E, CD2, CD3D, CD3G, CD5L, CD8B, CDA, CDC14A, CDC25A, CDC42, CDH10, CDH15, CDH16, CDH18, CDH19, CDH2, CDH22, CDH4, CDH6, CDH7, CDHR2, CDHR5, CDK10, CDK5, CDK5R1, CDKN1A, CDKN1C, CDKN3, CDR2L, CDSN, CEACAM5, CEACAM7, CEACAM8, CEBPE, CEL, CELA2A, CELA2B, CELA3A, CELA3B, CEND1, CENPU, CEP112, CEP162, CEP164, CEP63, CEP76, CES1, CETN1, CETN3, CFAP410, CFB, CFH, CFHR2, CFHR4, CFHR5, CFTR, CHAD, CHAF1B, CHD5, CHD7, CHI3L1, CHIA, CHKA, CHMP1B, CHN1, CHN2, CHODL, CHRNA1, CHRNA3, CHST1, CIAPIN1, CIDEC, CLC, CLCA2, CLCA4, CLCNKB, CLDN15, CLDN18, CLDN3, CLEC11A, CLEC1A, CLEC1B, CLEC4M, CLEC7A, CLIP1, CLPB, CLPS, CLTB, CNBP, CNIH3, CNKSR2, CNTNAP2, COCH, COIL, COL10A1, COL13A1, COL18A1, COL2A1, COQ8A, CP, CPA1, CPA2, CPB1, CPB2, CPD, CPN1, CPN2, CPNE6, CPS1, CPZ, CR1, CRCT1, CREBL2, CREM, CRHBP, CRISP2, CRP, CRTAM, CRYAA, CSDC2, CSDE1, CSF2, CSF2RA, CSF3, CSH1, CSHL1, CSN1S1, CSNK1G1, CSNK2A2, CSPG5, CSRNP3, CST1, CST2, CST4, CST5, CST6, CST7, CTBP2, CTDSPL, CTH, CTPS1, CTRB2, CTRC, CTRL, CTSB, CTSE, CTSG, CTSV, CUTC, CUZD1, CXCL11, CXCL5, CXCL6, CXCL8, CXCL9, CYB5B, CYB5R1, CYB5R2, CYFIP2, CYLC1, CYLC2, CYP11A1, CYP11B1, CYP11B2, CYP17A1, CYP19A1, CYP1A1, CYP1A2, CYP21A2, CYP27A1, CYP27B1, CYP2A6, CYP2B6, CYP2C8, CYP2C9, CYP2D6, CYP2E1, CYP3A4, CYP3A43, CYP3A7, CYP46A1, CYP4A11, CYP4F11, CYP4F8, CYP51A1, CYP7A1, CYTL1, DAZL, DBF4, DCAF1, DCAF6, DCLK1, DCT, DCTN1, DCXR, DDO, DDT, DDX25, DDX3X, DDX3Y, DDX4, DDX43, DEFA4, DEFA5, DEFA6, DEGS1, DESI2, DGKB, DGKG, DHCR24, DHODH, DHRS2, DHTKD1, DIRAS2, DKK1, DKKL1, DLG2, DLG4, DLGAP1, DLGAP2, DMRT1, DNAAF11, DNAAF8, DNAH7, DNAI4, DNAI7, DNAJB6, DNALI1, DNASE1, DNASE2B, DNM1, DNM3, DNTT, DOCK3, DPEP2, DPEP3, DPYS, DRAM1, DRD1, DSC1, DSC3, DSG1, DSG3, DUSP21, DUSP9, DYNC2I1, DYRK2, DZIP1, EBI3, ECPAS, EDC3, EDIL3, EFCAB11, EFNB3, EGFL6, EGLN1, EGR4, EHHADH, EIF4EBP1, ELANE, ELAVL4, ELL, ELL2, ELP5, EMC1, EMC3, EN2, ENC1, ENO2, ENO3, EPB41L4B, EPB42, EPHA4, EPHA5, EPHB1, EPHX3, EPM2A, EPOR, EPPIN, EPX, ERC2, ESRRG, ETHE1, ETV1, EVPL, EXOC5, EXOSC4, EXT1, F10, F11, F12, F13B, F2, F7, F9, FABP3, FABP7, FADS1, FAM117A, FAM163A, FAT2, FBN1, FBN2, FBP2, FBXO31, FBXO41, FBXW7, FCAR, FCGR2B, FCN1, FCN2, FCN3, FDX1, FDXR, FECH, FEM1B, FETUB, FEZ2, FEZF2, FFAR2, FGA, FGB, FGF13, FGF14, FGF18, FGF9, FGG, FHL3, FHOD3, FKBP1B, FKBP6, FLG, FLII, FLRT2, FLT1, FMO3, FN1, FNDC11, FNDC8, FOLR3, FOXA2, FOXE1, FOXL2, FRMD4B, FSCN3, FSHB, FTCD, FURIN, FUT4, FXR1, FXYD3, FXYD7, G6PC1, GABBR1, GABBR2, GABRA1, GABRA2, GABRA5, GABRA6, GABRB1, GABRB3, GABRD, GABRG2, GABRP, GAD1, GAD2, GAGE7, GAL, GAN, GAP43, GAPDHS, GAS7, GATA1, GBP1, GC, GCDH, GCG, GCH1, GCKR, GCM1, GEMIN4, GFI1, GFI1B, GGCX, GHRHR, GID4, GIMAP6, GIP, GIT2, GJB3, GJB5, GK2, GKN1, GLP1R, GLRB, GLRX5, GMDS, GNA11, GNAO1, GNG13, GNG3, GNLY, GNRHR, GOLGA8G, GP2, GPATCH2, GPC1, GPC5, GPHN, GPLD1, GPM6A, GPR135, GPR162, GPR18, GPR6, GPR88, GPRC5A, GRHPR, GRIA2, GRIK2, GRIN1, GRIN2C, GRK2, GRK4, GRM1, GRM3, GRM5, GSG1, GSTA3, GSTT4, GTF2A2, GUCA2A, GUCY1B1, GYG2, GYPA, GYPB, GYPC, GYPE, GYS2, GZMH, H2AP, H4C8, HABP2, HACD1, HAL, HAMP, HAO1, HAO2, HAPLN1, HAS1, HAS2, HBD, HBQ1, HCFC1R1, HCFC2, HDAC4, HGD, HGF, HGFAC, HHLA1, HKDC1, HLA-DQB1, HLF, HMBS, HMGCS1, HMGCS2, HMGN5, HMOX1, HOMER3, HOOK1, HOXA5, HOXB13, HOXC13, HP, HPCA, HPCAL1, HPCAL4, HPD, HPGD, HPN, HPR, HPX, HRG, HRH3, HSD11B1, HSD17B1, HSD17B3, HSD17B6, HSD3B1, HSD3B2, HSPA12A, HSPA1L, HSPA4L, HSPB7, HTATSF1, HTN1, HTR2A, HTR2C, HTT, IAPP, ICAM1, ICAM5, ID4, IDS, IFT122, IFT74, IGF2BP3, IGFALS, IGFBP3, IGLL1, IGSF1, IGSF6, IKZF1, IL12RB1, IL13RA2, IL18R1, IL1A, IL1RAP, IL1RN, IL22RA1, IL24, IL33R, IL37, IL6, ILRUN, INHBE, INPP4A, INPP5J, INS, INSL3, INSL4, INSL5, INSL6, INSM1, INTS6, IQCE, IQSEC3, IRAG2, IRGC, IRX5, ISL1, ITCH, ITGA2B, ITGB1BP2, ITIH1, ITIH2, ITIH3, ITIH4, ITK, IZUMO4, JAG1, JAKMIP2, JHY, JRK, JUP, KALRN, KCNAB1, KCNAB2, KCNB1, KCNC1, KCND2, KCND3, KCNE2, KCNF1, KCNG2, KCNIP4, KCNJ1, KCNJ4, KCNJ5, KCNJ6, KCNK1, KCNK3, KCNN3, KCNQ2, KCNV1, KDM4D, KDM5B, KEAP1, KHK, KIAA0513, KIAA0930, KIF18A, KIF1A, KIF1C, KIF21B, KIF2C, KIF3C, KIF5C, KIFC1, KISS1, KIT, KLC1, KLF1, KLHDC8A, KLHL11, KLHL2, KLHL7, KLK2, KLK3, KLK7, KLKB1, KLRB1, KLRF1, KMO, KNG1, KNTC1, KPNA3, KPNA5, KRT1, KRT10, KRT16, KRT17, KRT2, KRT24, KRT31, KRT32, KRT33A, KRT33B, KRT34, KRT35, KRT6B, KRT75, KRT81, KRT83, KRT85, KRT86, KRTAP4-7, L1CAM, L1TD1, LAMA4, LAMP3, LAMP5, LAT, LBP, LCAT, LCE2B, LCK, LCT, LDHAL6B, LDHC, LDLR, LECT2, LEF1, LEFTY1, LEP, LGALS14, LGALS7, LGALS8, LHB, LHX1, LHX2, LILRB1, LIN7A, LIPC, LIPF, LLGL1, LMO3, LMOD1, LPA, LPCAT1, LPIN1, LPO, LRCH1, LRP2, LRP2BP, LRRC2, LRRFIP2, LRRN2, LRRTM2, LTB, LY6D, LY6G6C, LY6G6D, LY96, LYL1, LYPD3, LZTS1, MAB21L1, MAB21L2, MACROD1, MAGEA10, MAGEA3, MAGEA6, MAGEA8, MAGEB1, MAGEB2, MAGEB4, MAK, MAP1A, MAP1B, MAP2, MAP2K3, MAP3K12, MAP4K5, MAP9, MAPK12, MAPK8IP2, MAPRE3, MAPT, MASP2, MAST3, MAT1A, MATN1, MBD2, MBL2, MC2R, MCAM, MCF2L, MCFD2, MCM5, MCOLN3, MCTP1, MDC1, ME1, MEP1A, MEP1B, MEPE, MEST, MFAP3L, MFAP5, MFN2, MICAL2, MKNK2, MLANA, MLF1, MLLT10, MLN, MMP10, MMP11, MMP12, MMP24, MMP7, MMP8, MMUT, MNS1, MORC4, MPO, MPP1, MPZ, MRGBP, MROH7, MRTFA, MS4A12, MS4A3, MS4A5, MSH5, MST1, MSTN, MSX2, MT3, MT4, MTARC1, MTHFD1, MTMR3, MTNAP1, MTUS2, MTX1, MUC16, MUC2, MUC3A, MUC6, MUC7, MXD1, MYBL1, MYBPC1, MYBPC2, MYBPC3, MYF6, MYH1, MYH11, MYH2, MYH3, MYH4, MYH6, MYH7, MYL11, MYL3, MYL4, MYL7, MYO15A, MYO1A, MYOZ1, MYOZ2, MYT1, MYT1L, NAALADL1, NACA2, NAT8, NCAN, NCDN, NCF4, NCLN, NCOR2, NCS1, NDNF, NECAB2, NEDD4, NEFL, NEK2, NEK4, NELFE, NES, NEUROD1, NEUROD6, NFASC, NFATC3, NFE2, NFE2L1, NFE2L3, NFKBIB, NHLH2, NIPAL3, NKG7, NKX2-1, NKX2-5, NKX3-2, NLGN1, NLK, NME5, NMRK2, NNMT, NOS1AP, NOVA1, NOX1, NOX4, NPC1L1, NPHS2, NPPA, NPPB, NPTX1, NPTXR, NPY2R, NQO1, NR1H4, NR1I3, NR4A3, NR5A1, NR5A2, NR6A1, NRAP, NRCAM, NREP, NRGN, NRN1, NRXN1, NRXN2, NRXN3, NSG2, NSMF, NTN3, NTRK2, NTSR2, NUAK1, NUP155, NUP188, NUP88, NUP98, NUPR1, NXF3, NXPE4, OAZ3, ODF1, ODF2, OGDH, OLFM1, OPCML, OPRPN, OPTN, ORM1, OTUB1, OTUD4, OVGP1, OXCT2, OXR1, OXTR, P2RY2, PACSIN3, PADI4, PAEP, PAFAH1B1, PAGE4, PAH, PAK3, PAK4, PAK5, PAOX, PAPOLB, PAPPA, PAPPA2, PAPSS2, PAX2, PAX6, PBK, PCDH7, PCDH8, PCDH9, PCLO, PCSK2, PDE1B, PDE4D, PDE4DIP, PDE6G, PDE6H, PDE9A, PDHA1, PDHA2, PDIA2, PDK1, PDLIM3, PDLIM7, PDXK, PDYN, PDZK1IP1, PECR, PELO, PERP, PEX5L, PF4, PGBD5, PGC, PGF, PGK2, PGLYRP1, PGM1, PHACTR1, PHACTR2, PHF7, PHKA1, PHLDA2, PHLDB1, PHTF2, PHYHIP, PI3, PIAS2, PIK3C2G, PIN1, PIPOX, PITPNM1, PITX1, PITX2, PIWIL1, PKD1, PKDREJ, PKLR, PKNOX1, PKP1, PKP2, PLA2G1B, PLA2G5, PLAAT1, PLCB1, PLEK, PLG, PLIN2, PLLP, PLN, PLPPR2, PLPPR4, PLSCR2, PLXNC1, PMS1, PNLIP, PNLIPRP1, PNLIPRP2, PNMA2, PNMT, POLR2D, POMC, PON1, POPDC2, POPDC3, PORCN, POU1F1, POU2F3, PPBP, PPFIA1, PPFIA2, PPFIA4, PPL, PPM1A, PPM1H, PPP1R17, PPP1R2C, PPP1R3A, PPP1R9A, PPP2R1B, PPP2R2D, PPP3CA, PPY, PREPL, PRG3, PRKAA1, PRKACB, PRKACG, PRKAR1B, PRKAR2A, PRKCB, PRKCG, PRL, PRM1, PRM2, PRND, PROC, PROS1, PROZ, PRPS1L1, PRSS1, PRSS16, PRSS2, PRSS21, PRSS3, PRSS50, PRTN3, PSCA, PSD3, PSG1, PSG2, PSG3, PSG4, PSG5, PSG6, PSG7, PSG9, PSMD3, PSMG1, PSORS1C1, PSORS1C2, PTCH1, PTGER1, PTGER3, PTGES, PTGS1, PTGS2, PTH, PTK2B, PTPRCAP, PTPRD, PTPRR, PVALB, PVRIG, PYGM, PYY, PZP, QPCT, R3HDM4, RAB3A, RAB40B, RAB6B, RABGAP1L, RAD17, RADX, RAE1, RAF1, RAG1, RAG2, RANBP2, RANGRF, RAP2A, RAPGEF4, RAPGEF5, RARA, RARRES1, RASA1, RASGRF1, RASGRP1, RASL10A, RASSF8, RBFOX2, RBMXL2, RBP1, RBP4, RBPJL, RCL1, RDH16, REG1B, RELN, RETN, RFX2, RGS14, RGS16, RGS20, RGS4, RGS7, RHAG, RHCE, RHD, RIBC2, RIDA, RIMS1, RIMS3, RIPOR2, RIT2, RNASE2, RNASE3, RNASE6, RNF114, RNF186, RNF19B, RNF24, RNF32, RNFT2, ROPN1B, RP2, RPGRIP1, RPH3A, RPL10L, RPL39L, RRAD, RRP12, RRP15, RTN1, RTN2, RUFY3, RUNDC3A, RUNX1T1, RUVBL2, RYR1, RYR2, S100A3, S100A7, S100G, SAA1, SAA4, SAC3D1, SAMD14, SAMD4A, SATB1, SAYSD1, SCAP, SCARB1, SCCPDH, SCEL, SCGB1D2, SCGB2A1, SCN1A, SCN2A, SCN2B, SCN3B, SCN4A, SCN5A, SCN8A, SDS, SEL1L, SEMA3D, SEMG1, SEMG2, SERPINA10, SERPINA4, SERPINA6, SERPINA7, SERPINB3, SERPINB5, SERPINB7, SERPINC1, SERPIND1, SERPINE1, SERPINF2, SERPING1, SERPINI2, SEZ6L, SFMBT1, SFN, SFRP1, SFTPB, SFTPC, SFTPD, SGCA, SGCB, SH2D1A, SH3BGR, SH3GL2, SH3GLB1, SH3TC1, SHARPIN, SHC3, SHCBP1L, SHISAL1, SHMT2, SHOX2, SI, SIGLEC6, SIPA1L1, SIT1, SLA, SLAMF1, SLC10A1, SLC12A1, SLC12A3, SLC12A5, SLC13A1, SLC13A2, SLC13A3, SLC15A1, SLC17A1, SLC17A2, SLC17A6, SLC17A7, SLC17A9, SLC1A2, SLC1A6, SLC22A1, SLC22A2, SLC22A6, SLC22A7, SLC22A8, SLC24A3, SLC25A31, SLC25A37, SLC25A4, SLC26A3, SLC26A4, SLC27A5, SLC2A3, SLC30A3, SLC31A2, SLC34A2, SLC38A3, SLC38A4, SLC39A4, SLC39A6, SLC4A3, SLC5A1, SLC6A14, SLC6A16, SLC6A20, SLC7A8, SLC8A1, SLC8A2, SLCO1A2, SLCO1B1, SLCO1B3, SLIT3, SLITRK2, SLN, SLURP1, SMC6, SMCO4, SMCP, SMR3A, SMR3B, SMTN, SNAP25, SNAP91, SNAPC1, SNCB, SNCG, SNPH, SNRPN, SOAT2, SOCS1, SOCS7, SOD2, SOHLH2, SORCS3, SOX30, SOX5, SPA17, SPACA1, SPACA9, SPAG11B, SPAG5, SPAG6, SPANXC, SPATA7, SPINK1, SPINK2, SPINK5, SPOCK1, SPOCK3, SPP2, SPRR1A, SPRR1B, SPRR2B, SPTA1, SPTBN1, SRGAP2, SRGAP3, SSX1, SSX2, SSX2IP, SSX3, ST6GAL1, ST8SIA5, STAG3, STAR, STAT1, STATH, STC2, STK32B, STMN2, STMN3, STS, STUM, SUGCT, SUGP1, SULF1, SULT1C2, SULT4A1, SURF2, SV2A, SV2B, SV2C, SVIL, SYCP1, SYCP2, SYN1, SYN2, SYNC, SYNGR1, SYNGR3, SYNGR4, SYNJ1, SYNJ2, SYP, SYT1, SYT5, TAC1, TAC3, TACC2, TACR3, TAF7L, TAGLN3, TAL1, TALDO1, TAT, TBC1D4, TBCD, TBL2, TBP, TBPL1, TBX1, TBX19, TBX3, TBX4, TBX5, TCF4, TCF7, TCF7L2, TCFL5, TCP11, TDO2, TDRD12, TEF, TEKT2, TESMIN, TESPA1, TEX14, TEX30, TFAM, TFAP2B, TFF1, TFF2, TFPI2, TFR2, TG, TH, THRA, THSD7A, THY1, TIAM1, TIMP2, TIMP3, TIPIN, TKT, TKTL1, TLR1, TLR4, TLR8, TM4SF20, TM4SF4, TM7SF2, TMED10, TMED3, TMEFF1, TMEM121, TMEM151B, TMEM45A, TMEM59L, TMOD2, TMPRSS15, TNFRSF11B, TNFRSF25, TNFSF14, TNN, TNNC2, TNNI2, TNNI3, TNNT2, TNNT3, TNP1, TNP2, TOP2A, TOX, TP53I11, TPH1, TPM3, TPO, TPP2, TPPP, TPTE, TRA, TRAT1, TRDN, TREH, TRIM10, TRIM13, TRIM15, TRIM2, TRIM23, TRIM29, TRIM3, TRIM58, TRIM9, TRIO, TRIP12, TRMT9B, TRPM3, TSBP1, TSC22D3, TSGA10, TSHB, TSHR, TSKS, TSN, TSPO, TSPO2, TSSK2, TTBK2, TTC12, TTC39A, TTC9, TTLL5, TUBG1, TULP2, TXNRD3, UBE2D1, UBE2G1, UBE2N, UBQLN3, UCP3, UGT2B15, UGT2B28, UGT2B4, UMOD, UNC13A, UPB1, UPK1A, UPK1B, USP2, USP25, UTS2, VAMP2, VGLL1, VRK3, VSNL1, VTCN1, VTN, WASHC3, WT1, WWC1, XCL2, XPNPEP2, YBX2, YBX3, YIPF2, YPEL1, YWHAB, YWHAH, ZAP70, ZBTB18, ZBTB32, ZC2HC1C, ZC3H13, ZC3H14, ZCCHC14, ZCWPW1, ZDHHC11, ZFP36L2, ZG16, ZGPAT, ZIC1, ZIC3, ZMAT4, ZMYND10, ZNF165, ZNF280B, ZNF318, ZNF365, ZNF428, ZNF432, ZNF473, ZNF536, ZNF839, ZNRF4, ZP2, ZPBP, ZWILCH

Column: M800231-MCP200_Table_S3.xls-Summary-Unnamed_2
Caption: [Supplemental Data]
Genes (1242): A2M, ABCA1, ABCA2, ABHD14A, ABHD14B, ABI3BP, ABL1, ACAT1, ACHE, ACYP1, ACYP2, ADA2, ADAM10, ADAM11, ADAM15, ADAM17, ADAM19, ADAM22, ADAM23, ADAM9, ADAMTS1, ADAMTS2, ADAMTS4, ADAMTS8, ADAMTSL2, ADCYAP1, ADGRB1, ADGRB2, ADGRB3, ADGRL1, ADGRL3, AFM, AGPS, AGRN, AGT, AHCTF1, AHNAK2, AHSG, AJAP1, AKAP8, AKR1A1, AKR1B1, ALB, ALCAM, ALDOA, ALDOC, ALG12, AMBP, ANGPTL2, ANGPTL4, ANGPTL7, ANK3, ANLN, ANPEP, ANXA1, ANXA3, ANXA5, ANXA6, AP2B1, APC, APC2, APCS, APLP1, APLP2, APMAP, APOA1, APOA2, APOA4, APOB, APOC1, APOC3, APOD, APOE, APOH, APOL1, APP, ARFGEF3, ARHGDIB, ARMCX2, ARSA, ART3, ASAH1, ASAP2, ASH1L, ASIC4, ASPH, ASTL, ASTN1, ASXL1, ATAD5, ATF6B, ATIC, ATP13A1, ATP1B1, ATP1B2, ATP2A2, ATP5F1B, ATP6AP1, ATP8B2, ATP8B4, ATRN, AXL, AZGP1, B2M, B3GALNT1, B3GAT3, B4GALNT4, BAHCC1, BAMBI, BARD1, BASP1, BAX, BAZ2B, BCAM, BCHE, BDP1, BGN, BLTP1, BLTP2, BLTP3A, BMP1, BOD1L1, BPTF, BRCA2, BRD3, BRIP1, BRPF3, BRSK1, BSG, BST1, BTBD8, BTD, C1QA, C1QB, C1QC, C1QL1, C1QTNF1, C1QTNF3, C1QTNF4, C1QTNF5, C1R, C1S, C2, C3, C3orf38, C4A, C4B, C4BPA, C5, C6, C6orf120, C7, C8A, C8B, C8G, C9, CA1, CA10, CA4, CACHD1, CACNA1E, CACNA1H, CACNA2D2, CADM1, CADM2, CADM3, CADM4, CALB1, CALCA, CALR, CAMK2A, CAMK2B, CAMK2G, CAND1, CANT1, CANX, CARTPT, CBLN1, CBLN4, CCDC171, CCDC88A, CCDC88B, CCL14, CCN2, CCNA1, CD109, CD14, CD163, CD180, CD248, CD300A, CD320, CD33, CD48, CD55, CD59, CD74, CD93, CD99, CD99L2, CDH1, CDH11, CDH13, CDH18, CDH2, CDH3, CDH4, CDH5, CDH6, CDH8, CELSR2, CEP135, CEP152, CEP170B, CEP290, CEP350, CFB, CFD, CFHR1, CFHR2, CFHR3, CFI, CFL1, CGNL1, CGREF1, CHAD, CHD1, CHD4, CHD9, CHGB, CHI3L1, CHI3L2, CHID1, CHIT1, CHL1, CHRD, CHRDL1, CHST1, CHST10, CHST12, CIC, CILP2, CIT, CKAP5, CKB, CLCF1, CLEC11A, CLEC3B, CLIP2, CLN5, CLSTN1, CLSTN3, CLU, CMYA5, CNDP1, CNOT10, CNPY2, CNTFR, CNTLN, CNTN1, CNTN2, CNTN4, CNTN6, CNTNAP2, CNTNAP4, COBL, COCH, COL11A1, COL12A1, COL15A1, COL1A1, COL1A2, COL27A1, COL3A1, COL4A2, COL4A4, COL4A6, COL5A1, COL5A2, COL5A3, COL6A3, COL7A1, COLEC11, COLEC12, COTL1, CP, CPE, CPN1, CPN2, CPQ, CPSF1, CREG1, CRELD1, CRISP3, CRISPLD1, CRTAC1, CSF1, CSF1R, CSF2RA, CSPG4, CSPG5, CST6, CSTB, CTBS, CTSB, CTSD, CTSF, CTSH, CTSO, CTSS, CTSZ, CTTNBP2, CUTA, CUX2, CX3CL1, CXADR, CXCL16, CYCS, CYFIP1, CYP24A1, CYTL1, DAB2IP, DAG1, DAPK1, DBI, DCC, DCD, DCN, DDAH1, DDR1, DENND2C, DHX36, DHX38, DHX57, DISP3, DKK3, DLG5, DNAH1, DNAH10, DNAH11, DNAH17, DNAH2, DNAH7, DNAJC13, DNASE1L1, DNASE2, DPP6, DPP7, DSC1, DSC2, DSC3, DSG2, DSP, DUX4, DYNLL2, DYSF, ECM1, ECM2, EFCAB14, EFEMP1, EFNA1, EFNA3, EFNB1, EFNB2, EFNB3, EGFR, EIF4G1, ELF2, EML4, EML5, EN2, ENDOD1, ENO1, ENO2, ENPP2, ENPP4, ENPP5, ENPP6, EPB41L4A, EPDR1, EPHA10, EPHA4, EPHA5, EPHA7, EPPK1, ERICH3, ESAM, EXTL2, F10, F11, F12, F13B, F2, F5, FAH, FAM171A1, FAM20B, FAM20C, FAM3A, FAM3C, FAT2, FAT3, FAT4, FBL, FBLN1, FBLN2, FBN1, FBN2, FCGBP, FCGR2A, FCGR3A, FCRLB, FEN1, FETUB, FGA, FGB, FGD6, FGFR1, FGFR2, FGFR3, FGG, FGL2, FILIP1, FKBP1A, FKRP, FLNB, FLNC, FLRT1, FLT1, FLT4, FMOD, FN1, FNDC3B, FOLR1, FOXF1, FRRS1L, FRZB, FSTL1, FSTL3, FSTL4, FTH1, FTL, FUCA1, FUCA2, FZD1, FZD8, GAA, GABARAPL2, GALK1, GALNS, GALNT1, GALNT10, GALNT12, GALNT16, GALNT2, GALNT6, GALNT7, GANAB, GAP43, GAPDH, GAREM2, GASK1A, GATA6, GC, GCC1, GCFC2, GCHFR, GCN1, GDA, GDAP2, GDF11, GDF7, GDI1, GDI2, GEMIN5, GFAP, GFRA2, GGH, GGT5, GLDN, GLG1, GLIPR2, GLO1, GLOD4, GLRX, GM2A, GMFB, GNAS, GNPTG, GNRH1, GNS, GOLIM4, GOLM1, GOLM2, GOT1, GOT2, GPC1, GPC6, GPI, GPLD1, GPR137C, GPX3, GRAMD1A, GRIA4, GSN, GSR, GSS, GSTP1, GUCA2A, H1-10, H1-8, HABP2, HAL, HAPLN4, HAVCR2, HBB, HCFC2, HEBP2, HEG1, HERC2, HEXA, HEXB, HGFAC, HLA-A, HMCN1, HMX3, HNRNPM, HOXB3, HPRT1, HPX, HRG, HS6ST3, HSP90B1, HSPA2, HSPA4, HSPA5, HSPA8, HSPG2, HTRA1, HTT, HUWE1, HYOU1, ICAM2, ICAM5, ICOSLG, IDH1, IDH3A, IDS, IFI30, IFIH1, IGF1, IGF2, IGF2R, IGFALS, IGFBP2, IGFBP3, IGFBP4, IGFBP5, IGFBP6, IGFBP7, IGHMBP2, IGL, IGSF1, IGSF10, IGSF21, IGSF8, IL16, IL18BP, IL1RAPL1, IL6R, IL6ST, IMPA1, IMPDH2, INHBA, INO80, INPP5F, INTS1, IPO8, IQGAP2, ISLR, ISLR2, ITGA5, ITGB5, ITIH1, ITIH2, ITIH3, ITIH5, ITM2B, ITPR1, ITPR2, JAM2, JAM3, JARID2, JRK, KCNE5, KCNMA1, KDM1A, KDR, KHNYN, KIAA0319, KIAA1549L, KIAA1958, KIF21B, KIF26A, KIF3C, KIT, KLC3, KLHL11, KLK10, KLK11, KLK6, KLK7, KLKB1, KNG1, KRT13, KRT14, KRT16, KRT18, KRT2, KRT5, KRT6A, KRT6B, KRT76, KRT9, L1CAM, LAIR1, LAMA2, LAMA3, LAMA5, LAMB1, LAMB2, LAMB3, LAMC1, LAMC3, LAMP1, LAMP2, LAMP5, LARP1, LAYN, LBP, LCAT, LCN2, LDHA, LDHB, LDLR, LDLRAD3, LFNG, LGALS1, LGALS3BP, LGMN, LILRA2, LILRB4, LINGO1, LMAN2, LONRF3, LPA, LRG1, LRIF1, LRP1, LRP11, LRP1B, LRP4, LRP8, LRRC42, LRRC4B, LRRFIP1, LRRN1, LRTM2, LSAMP, LSR, LTBP1, LTBP2, LTBP4, LTF, LUM, LY86, LYNX1, LYVE1, LYZ, MACF1, MAG, MAN1A2, MAN1B1, MAN1C1, MAN2A1, MAN2A2, MANBA, MANEAL, MANSC1, MAP1B, MAP4, MASP1, MAST3, MB, MCAM, MDGA1, MDGA2, MDH1, MDN1, ME1, MED1, MED12, MED12L, MEGF10, MERTK, MESD, METRNL, MFAP4, MFGE8, MGAT1, MGAT5, MIA, MIA3, MIF, MIGA1, MINPP1, MKI67, MLEC, MLH3, MMP17, MMP2, MMRN2, MOG, MON2, MRPS26, MSLN, MSN, MST1, MSTN, MT3, MTCL1, MTG2, MTMR3, MTOR, MTPN, MTX1, MUC16, MUC5B, MYBBP1A, MYDGF, MYH15, MYO15A, MYO18B, MYO9B, MYOC, MYRF, NAGLU, NALCN, NAXE, NCAM1, NCAN, NCOR1, NCSTN, NDC80, NDRG2, NDRG4, NEB, NECTIN1, NEGR1, NELL2, NENF, NEO1, NFX1, NGFR, NID1, NID2, NLGN1, NLGN2, NLGN3, NLRP5, NNT, NOLC1, NOTCH2, NOTCH3, NOTCH4, NPDC1, NPEPL1, NPPC, NPTN, NPTX1, NPTX2, NPY, NRCAM, NRGN, NRN1, NRN1L, NRP1, NRP2, NRXN2, NRXN3, NTNG1, NTRK2, NUCB1, NUCB2, NUDC, NUMA1, NUTF2, OAF, OGN, OLFM1, OLFML3, OMD, OMG, OPCML, ORC3, ORM1, ORM2, OSCAR, OTUD7A, P3H2, P4HB, PAFAH1B1, PAM, PARK7, PBXIP1, PC, PCDH10, PCDH17, PCDH7, PCDH8, PCDH9, PCDHAC2, PCM1, PCMT1, PCOLCE, PCP4, PCSK1, PCSK2, PCSK9, PDCD11, PDGFB, PDGFRB, PDIA3, PDIA6, PDS5A, PDXP, PDYN, PEA15, PEBP1, PENK, PEPD, PFN1, PGBD5, PGK1, PGLYRP2, PGRMC1, PHF20, PHLDB2, PHLPP1, PI16, PIK3R2, PILRA, PITHD1, PKD1, PKHD1, PKHD1L1, PKP2, PLA2G15, PLA2G4C, PLCB3, PLCE1, PLCG2, PLD3, PLD4, PLEC, PLEKHA6, PLEKHB1, PLEKHG2, PLEKHG4, PLG, PLIN4, PLOD1, PLOD3, PLTP, PLXDC1, PLXDC2, PLXNB1, PLXNB2, PMCH, PNOC, PNPT1, PODXL, PODXL2, POFUT4, POLE, POLQ, POLR3E, POLRMT, POMGNT1, PON1, PPIB, PPP2R3B, PPT1, PRAP1, PRCP, PRDX1, PRDX2, PRDX6, PRELP, PRG4, PRKCSH, PRL, PRNP, PROC, PROCR, PROZ, PRRC2A, PRRG1, PRRT2, PRRT3, PRSS1, PRSS3, PRSS41, PSAP, PSAT1, PSMD1, PTGDS, PTPN13, PTPRC, PTPRD, PTPRF, PTPRG, PTPRJ, PTPRK, PTPRM, PTPRN, PTPRN2, PTPRR, PTPRS, PTPRU, PTPRZ1, PVALB, PVR, PWP2, PYCR2, QDPR, QPCT, QSOX1, QSOX2, RAI1, RALY, RANBP2, RARRES2, RB1CC1, RBP4, RBPJ, RCN1, RCN2, RECK, RELCH, RELN, RELT, REPS2, REV1, REV3L, RFC1, RFNG, RFX7, RGL2, RGMA, RGMB, RGN, RIDA, RLF, RNASE1, RNASE2, RNASE4, RNASE6, RNASET2, RNGTT, RPRD2, RRBP1, RTBDN, RTEL1, RTN4R, RTN4RL1, RTN4RL2, RTTN, RYR1, RYR2, S100A1, S100A8, S100A9, S100B, SAA4, SACS, SBSN, SCG2, SCG3, SCG5, SCN1B, SCN2B, SCN3B, SCN7A, SCRIB, SCUBE3, SDAD1, SDF4, SDK1, SEL1L, SELENOP, SELL, SEMA3B, SEMA3G, SEMA4B, SEMA4D, SEMA6A, SEMA6B, SEMA6C, SEMA6D, SEMA7A, SERPINA1, SERPINA10, SERPINA3, SERPINA4, SERPINA5, SERPINA6, SERPINA7, SERPINB1, SERPINB6, SERPINC1, SERPIND1, SERPINE2, SERPINF1, SERPINF2, SERPING1, SERPINI1, SETBP1, SETD5, SETX, SEZ6, SEZ6L, SF1, SF3A1, SFRP4, SFTPD, SGCE, SH3BGRL, SH3BGRL3, SH3TC2, SHBG, SHH, SHPRH, SHROOM2, SHTN1, SIAE, SIGLEC9, SIRPA, SKP1, SLC12A2, SLC15A4, SLC29A3, SLC39A10, SLC3A2, SLC8A1, SLC8A2, SLITRK1, SLITRK2, SLITRK3, SLITRK4, SLPI, SMC1B, SMG1, SMG6, SMOC1, SMPDL3A, SMPDL3B, SOD1, SOD2, SOD3, SORCS1, SORL1, SORT1, SOX4, SPARC, SPARCL1, SPEN, SPG11, SPINT2, SPOCK1, SPOCK3, SPON1, SPON2, SPP1, SPRING1, SPRN, SPTA1, SPTBN4, SPTBN5, SQSTM1, SRP68, SRRM1, SST, ST6GAL2, ST6GALNAC1, ST8SIA3, STAG2, STARD8, STARD9, STC2, STRA6, STX12, STX7, SUCLA2, SUMF1, SUMF2, SUSD5, SVEP1, SVIL, SYDE1, SYNE1, SYNE2, SYNGAP1, SYNM, SYT1, SYT11, SYT2, SYTL5, TAFA1, TAFA2, TAGLN, TAGLN3, TALDO1, TANC1, TBCA, TBX3, TCN2, TCTN2, TDRD12, TDRD3, TENM1, TENM4, TERT, TEX10, TF, TGFB2, TGFBI, TGFBR2, TGFBR3, TGOLN2, THBS2, THBS4, THY1, TIAM1, TIMELESS, TIMP1, TIMP2, TIMP4, TLN1, TLN2, TLNRD1, TMEM131L, TMEM132A, TMEM132C, TMEM132D, TMEM25, TMEM59L, TNFRSF21, TNR, TNXB, TOP2A, TPBG, TPD52, TPI1, TPP1, TRIM28, TRIM37, TRIM46, TRIM67, TRIP12, TRPC6, TRRAP, TSLIG3B, TSNARE1, TTN, TTR, TUT1, TUT4, TXN, TXNDC17, TXNL1, TYRO3, UBA7, UBE2L3, UBE2N, UBE2V2, UBQLN2, UBQLN3, UBR2, UBR5, UCHL1, UFD1, UNC5B, UNC5C, USH2A, USP34, USP37, USP44, USP49, UTRN, VASN, VCAM1, VCAN, VCL, VMO1, VNN1, VPS13B, VPS13C, VPS13D, VPS18, VSIG4, VTN, VWF, WBP2, WDFY3, WDR1, WFDC1, WFDC2, WFIKKN2, WWC3, XXYLT1, XYLT1, YIPF3, YWHAB, YWHAE, YWHAG, YWHAH, YWHAZ, ZFHX2, ZFHX4, ZFR, ZFYVE1, ZNF462, ZNF469, ZNF503, ZNF532, ZNF536, ZNF592, ZNF608, ZNF614, ZNF696, ZZEF1
